Source: Rummagene, which extracts columns of genes from supplementary tables. Genes are given as human symbols even where the study used another organism, and not in the table's order.

Genes (6): AFP, EP300, KIF2C, LDHA, RAB27B, SENP1
Column: v1.xml-Table_2-Biomarker

Paper: PMC13815966
